Gene lists read by software from the paper's tables and supplementary files (Rummagene). Names were converted to human gene symbols, whatever the organism studied; row order is not kept.

Genes (38): XCL1, CD38, CCR3, SPI1, IL12RB2, STAT6, FOXP3, CD86, MRC1, STAT3, CD14, ARG1, TGFBR2, ROS1, IL2RA, IL21R, PDCD1, CCR8, HLA-G, CD80, AHR, KIR3DL1, IRF4, CXCR5, CD8B, IL23R, ITGAM, OCA2, CD68, CTLA4, CCR10, BCL6, NOS2, IL27RA, TBX21, GATA3, CD19, ICOS
Column: 41598_2025_Article_2745.nxml-Table_2-Gene_markers

Paper: PMC12104457
